Paper: PMC11894177
Source: Rummagene, which extracts columns of genes from supplementary tables. Genes are given as human symbols even where the study used another organism, and not in the table's order.

Column: 41431_2025_Article_1786.nxml-Table_3-Gene
Genes (30): GARIN1B, OR4A47, NBN, NENF, LIPT1, LIFR, FASTKD5, PALB2, MMAA, BRCA1, SALL2, HELB, STARD6, BRIP1, GABRP, MYO1A, MSH6, KIR3DL1, DQX1, RAD51C, SHMT1, SH3BGRL, BRCA2, OR2T35, CD302, RAD51D, PLEKHG5, LTBP2, HPSE, POLR2A

Column: 41431_2025_1786_MOESM2_ESM.xlsx-supp_table_1-Unnamed_2
Genes (2401): DNAJC21, VPS13C, CYP1A2, ENO1, ENO3, SLC34A2, ADAP2, PRSS21, GUF1, DPRX, TXNIP, FCRL6, CCDC141, ERCC4, DBI, OR5I1, MKI67, OR6C68, CES5A, PRC1, CGN, TM6SF1, CHRNA5, FANCD2, HOGA1, DDI2, RTL3, ITGB3BP, DSN1, C5, CDK15, TRIM64B, LRR1, ZNF790, CYP4B1, LRRC31, KCNJ16, GIT2, CEP128, FBN3, GSTM5, OR2T35, B4GALNT1, ZNF792, CYB5R1, ABCA5, METTL13, ACOT13, TMCO5A, NENF, PRKCSH, SLC27A6, SLC15A2, OR9I1, ZWINT, ZNF782, TCHP, MKKS, MMP10, SUN5, MUTYH, CCDC89, OR10W1, CLCA1, FANCI, MYO6, ALPL, SLCO1A2, PYCR2, HERC6, QRFPR, TNFSF18, PALB2, ASB13, PWP1, NOTCH2, IL17F, DOK6, DHRS7B, IFITM10, C4BPA, KRT74, ASPM, TYR, KIAA1755, PIEZO1, NUP188, TMEM81, C3, DNAJC3, AOAH, LAX1, HPS5, TSTD2, LAMA1, SPINK7, ZBTB40, ADA, CLEC6A, METTL21A, ITGB6, LTBP1, OR2L3, GLB1L, GLB1L2, TMPRSS11E, WFDC8, SELP, UGT2B10, LDLRAD1, DNAH5, SALL2, AKR1C3, DFFA, MCHR1, ZNF543, PEX5, CSTB, IZUMO1, BCKDHA, OR6C75, MRPL17, LRP1, ACAD9, ESRP2, HPSE, DHCR7, CNTN6, CYP3A4, GUCY2C, ANKRD55, ACSM4, ENTPD3, TMEM67, OVGP1, ANXA13, DNAH10, SLC17A2, FLG, CNDP1, GCNT2, SAA1, TIMD4, TPTE, ABCC4, PDXDC1, LTA4H, HFM1, DPYS, RHOF, PSG9, SDCCAG8, CHIT1, VWF, COL14A1, FAM161B, ACTL9, SLC39A8, SORL1, ZNF45, CYP8B1, TMEM38A, JAG1, MRE11, CMA1, ELP3, ZNF596, ACSM3, OR10K1, ZFP37, PPFIBP2, TRIM69, MAN2B1, IKBKE, ZNF221, CLCA2, SLC26A7, DCUN1D2, OPTN, CEP89, USP44, LRRIQ1, AMZ2, ACADM, DIAPH2, CAPN7, CAST, ALDH5A1, EEF2K, FANCM, PGM3, NSMAF, SHPK, UNC5D, CYP2C18, TLE6, CHRNB3, PEX1, HNRNPCL1, IRAK4, ENOSF1, RBBP8, CDC42SE1, EXOC1, GRK4, SRR, EPS8L3, ORC3, HAO1, PAPSS1, HPSE2, GTSE1, LYST, BHMT2, LRRC42, ATP2C1, WRN, MCM9, CA9, GIMAP8, TRPM8, CEP290, SHQ1, FN1, SH3BGRL, HLCS, REG3G, NEK11, MAN2C1, DNAJC30, ANKMY1, POLE2, GARIN1B, ZNF420, NLRC4, ERI2, MTHFD2L, AMPD1, OR52N2, TRRAP, SH3PXD2B, CNTNAP4, PHTF1, PHKB, ZNF552, CCDC13, CCNDBP1, GLIPR1, CCDC81, ACAA2, ZNF223, RANBP3L, MS4A2, PZP, PLEKHG4, LRRC8A, CFD, ZNF180, IQGAP2, CPT1C, STRIP2, DBT, EIF3B, ADCY10, SYNPO2, DNAH9, TBCK, ZNF585B, TRPC3, CD69, TTLL3, DCSTAMP, LY86, RETNLB, FBXO24, RNASE2, CEP97, DDO, SNX29, ITGAV, SULT1E1, A1BG, IFT172, MAP3K15, NEIL3, GTF2E1, DUS4L, OCA2, PAH, PCOLCE2, MAPKBP1, DHPS, COL5A3, RFT1, ZNF334, LEKR1, GTPBP1, LRRC34, CD163L1, CASP10, CCKBR, LAMA2, C9, CLK4, ATG3, GSTO1, SLC13A2, CATSPERG, KLHDC7A, ZNF280D, ZNF846, NPBWR1, LTBP2, TCN2, CPA6, GBP5, OR6C4, INTS9, CD36, GARIN6, OR5L2, CES2, SPATA9, XDH, ASB5, TSSK4, TNRC6A, ZAN, DHCR24, DDX31, EPRS1, MYH8, DMP1, MCCC2, SLC35H1, GALNT14, OR13C4, WDR64, AKR1B1, BMS1, GJA9, OR11H4, GANC, NMNAT3, VRK3, GOLGB1, WDR33, FBXW8, CYB5D2, IRAK2, FBXL6, HABP2, PARP11, SLC39A5, CHP2, TRIML2, ZNF43, NLRP10, SPAG5, ACTR8, ALOXE3, UBR4, SFTPB, PON1, DNMT3B, CSMD3, TDP1, RSPRY1, ARSF, TOR1AIP1, SHKBP1, RAI14, RAD9B, NEK9, DCT, DAGLB, FGFBP1, MS4A6A, ATP9B, WIPI2, ORM2, CD180, VNN2, ACSBG2, NLRP13, MS4A4A, PRDM4, EGFLAM, GALT, GDE1, CCNB2, ME2, ZP1, VCL, MFSD11, DNAI3, PPEF2, ST6GALNAC1, NLRP12, HAUS1, TCP10L, PCDHGB6, ENTPD4, KPNA2, PCDHGA12, SLC6A18, ERCC2, SLFN12, OR10H4, NR2E1, POLN, SMTN, NBN, PPL, NARF, TRIM45, SAXO2, INTS3, ADGRG7, CRISPLD2, TTC22, SMYD3, HMCN1, HGD, RARS1, ZNF211, PDE4DIP, CTSH, EFCAB6, SMAP2, OR5M10, ATR, LHCGR, PDE11A, ZNF555, MYO1C, RALGAPB, CDKAL1, CPA3, UFSP1, GMPR, RWDD2B, OR8K3, HDHD5, HYAL4, SZT2, H4C8, ZNF222, SIGLEC5, CHRNA6, AGMO, ASB8, LY75, SLC25A18, PPP2R1B, USHBP1, CDK5RAP1, IMPG2, TIGD6, AXDND1, RNF168, GPNMB, SEPSECS, PIGN, LIX1, AFM, COL6A5, ZNF354C, RNF19B, PARK7, MAGEC1, PDIA5, GPALPP1, IGSF10, ABCA6, TTC12, PARP15, CFHR2, ERCC3, CLRN1, USP4, CYP4X1, ANKEF1, NINL, NARS1, MOXD1, CDK11A, WRAP53, CYP2F1, OR6K2, RBL1, PIK3R4, SAAL1, PIGO, FCN2, SHMT1, FRMPD2, FMO4, ZNF396, ACVR1, CPA4, RNF213, BEST3, GJB2, EXO1, CST1, TNN, PRKAB1, GANAB, PLA2R1, ALOX12B, WDHD1, OR52B6, ERICH6, PIGM, ELP2, OR52B2, CLEC4F, CRYZ, ZUP1, INSRR, PSG6, IQCB1, ZNF692, BPIFA1, CDCP2, UBC, WDR41, AGBL1, GPC5, IL20RA, DNAH3, AARS2, APOL3, ENPEP, FAAH2, PHYHD1, B3GALNT2, HDAC6, CCDC127, AP4E1, ZNF776, IMPACT, ITIH4, GOPC, SNTB1, ZKSCAN2, PSKH2, PSG3, SLC45A2, SLC13A5, NAA16, PTPRK, SERPINA9, SLC6A16, MMRN1, CYP4F22, ECM1, GCKR, SLC24A5, PBK, CRYBA4, HCAR1, TGS1, IFI27L1, GTPBP4, CST8, SEC14L3, NLRX1, CYP4A11, GEMIN5, GIMAP2, FREM3, PNLDC1, NIPSNAP3A, SMARCA4, GIPR, GNPTAB, CCDC63, ACACB, AQP7, PLEKHG5, DNAI7, FCRLB, ZNF662, HYOU1, MMP13, H1-6, APPL2, HELQ, MFN1, CCDC30, MIB1, TNKS2, SYNE1, SIDT1, RBM15B, CYP3A43, ANKRD22, SP100, ZNF446, MYL5, MEAK7, TMEM63A, PM20D1, CFI, APOBEC3G, ZNF256, CPZ, EDIL3, KCNAB3, RIOK2, ZP4, LIG3, DUXA, DNTT, PCDHGA6, ASCC3, LIMCH1, TCN1, PLCD1, OR2J2, ATG4C, FMO5, LRRC8C, BRCA1, MCOLN1, UBE3D, FBXW9, SPHK1, OR14C36, ZNF44, CDK5RAP2, ENTPD7, LRRK2, NLRP8, FANCF, MYBPHL, SLX4, EMC1, APTX, ZNF426, FBXL4, NAALADL1, RBM43, SERHL2, POLR3D, FMO2, MEN1, CD160, CEP41, IL18RAP, LUZP4, DRC2, TNFAIP6, GEM, MTRR, ALOX15, SIGLEC12, DHRS9, GPA33, RAG1, TLR10, CRBN, ANKRD16, LRIG1, ARHGAP33, EXD1, STX16, EPN2, SPR, EPHX2, OR13D1, ABCG8, LYG1, DHX57, RRH, TAAR9, NQO2, OR4N4, ARMC9, ERCC5, HPS1, ZNF683, CATSPERT, MAP1LC3A, LARP1B, TACR1, GFM1, DGAT2L6, SPG11, KATNAL2, NADK2, SPART, FCN3, GCNT1, SAMD15, NAMPT, CCDC38, GLRA1, SEC22A, C6, PCDHB14, AOC2, NEK4, BRDT, DOP1B, CD1A, TRPV3, CASP4, AOX1, LAMA4, TXNDC16, BBS12, UBQLNL, TMCO2, MTO1, UTP20, GLI1, PATJ, ATM, FEM1C, VN1R4, NDUFS1, ARHGEF25, SLC5A6, WIPF2, OR52R1, TNNI3K, CHAT, SLC7A9, LRRFIP2, GUCY2F, FAM151B, NLRP9, ABCC12, CD101, SCNM1, TREX1, MRPL52, CETP, CCDC191, ADGRE1, CDHR1, ABCC9, ACTR3C, RTKN2, OLFML3, MTFR2, PDIA2, ZNF613, TRIM63, TP53, GSG1, CCDC91, PHC2, CFAP221, WDFY1, AK9, PCDHGA2, MEP1A, FYCO1, OR6C1, ERCC6, DNAH2, ZSCAN32, ZNF335, CCHCR1, LILRA6, ANXA7, ABCA10, ABHD3, ABCB6, MAP10, SULT2A1, WBP2NL, WDR93, BBS7, TCP11L2, GPSM2, SCTR, SLC29A2, KCNJ15, KRT82, DENND2D, MYCT1, MFN2, PIK3C2A, MARS2, MYOM2, SKIC3, PRM3, CD300LG, TECRL, FAH, UGT1A1, C1RL, TRAF5, VRK2, OR1J2, GPR135, RECQL, RAD51B, TTC7A, LRCH3, PAPSS2, SEC23A, ZNF300, TMEM143, SLC12A9, NUP210, FBXW10, ACAD11, CCDC14, ZNF530, PDCD2L, IL31RA, SCUBE2, GRM6, ADCY4, ITLN1, ITIH2, DNAI4, COL22A1, UPK3A, TICAM2, NAT8, SLC26A8, CASP9, WDR3, LIG4, IRAK3, CAPN3, NES, TCF12, KYNU, KLHL34, DHX35, ZNF551, RAPGEF6, DHX8, ZNF69, POLG2, CTNND2, KEL, ZIK1, SNAP29, NOC3L, ACTN2, TLL2, ATIC, ZBTB11, SLFN5, MME, CIP2A, ASIC2, POP1, DNAJC18, OR51B5, VPS13B, TRAT1, SH2D3A, ENAM, TRUB2, ZNF814, FPGS, VPS39, SLC22A25, ATP5MGL, PSG1, AMY2B, KCNK4, BBS10, HELB, SCN11A, LAMB1, SEC14L6, RDH12, FANCA, H2BC17, MLKL, ARHGAP8, ATP7B, ZNF677, ZNF177, CD46, PARP9, OR4A5, SDHC, CD302, OR2W1, ZNF80, CALR3, SYNJ2, TRMT10A, CRLF3, CST11, MAGEE2, GADL1, PNLIPRP1, CHGB, TMEM40, NDUFA8, MYO3A, PPP4R4, MORC1, MYO1B, WASHC5, MMS22L, EP300, RMND5B, DNAH17, HSD17B3, PHYH, HOXA6, CENPE, TAAR2, TRIM34, MYL2, SLBP, MAB21L3, HAUS3, OR51I2, TRMT2B, EDEM1, COQ8A, SLC25A32, OAS1, OR2AG2, SEC23B, WDR59, SLIT3, PCDHB13, ABCA9, HMGCL, TMEM170A, SLAMF8, CCDC60, OR5AC2, C7, POLH, CCDC102B, FUT4, NUDT17, NUP85, PIBF1, ORC4, TFB1M, TAS2R60, PTGIS, SLC5A2, SERPINE2, SCN10A, SEC31B, ZFYVE16, TRPA1, ACOX3, CDH26, KIAA1586, ADGRD1, PYGL, FABP4, ACSBG1, KIF15, COL7A1, OR4D1, MMACHC, PCDHGA5, CGNL1, OBSCN, ASIC5, SLC6A7, ABCC2, NPNT, ZNF558, MSH2, RYR1, NHERF4, CFAP52, INPP5F, SLC35B2, DNAJC5B, BCKDK, ATP1A4, RPE65, MSH6, PNLIPRP3, SAGE1, LRIG3, USP13, UGT1A3, ARHGEF10, PPIP5K2, ABCA8, DSP, HAL, FLT3, ATP5PD, L3MBTL1, CFTR, ITIH1, ZNF615, MAPKAPK2, OR5M1, RAB23, ABCB1, ERLIN2, ADGRG4, SLC7A13, SARDH, SLC17A4, ERMP1, SERPINB4, MDN1, CDK18, POMGNT1, CCDC66, ORC2, HTR2B, UGT3A1, ATF6, IFNK, FUT2, EXOC2, CFAP263, PIK3C2B, APOBEC4, DDX10, PCYT1A, DDX60, PFAS, REST, TRPV4, UBA3, DNAAF1, TMEM59, OR6C3, MSH3, SLC8B1, KCNK16, PTPRN2, DMKN, UGT1A9, SIGLEC8, MRPS18C, PSMD5, ARAP2, DPPA4, LMBR1L, NPR1, FASTKD5, CHCHD6, CCDC87, HMMR, CAPS2, ADRA2B, ANGPTL5, ZNF714, MAP4K3, UACA, SNX32, MSMO1, PCNX1, SLC22A1, XRN2, ZNF544, ZNF774, OR6V1, RNASE3, MEGF11, OR1E2, MORN1, CST4, DEFB126, GABRP, ATP2A1, TET2, SLC6A1, PDK1, LARGE2, HEATR5B, CEP135, LIPA, NUPR1, IDH2, TPP1, ALDH1L2, XKR9, COL19A1, IPO9, TEX101, CFAP58, ABCB5, SLC25A2, ATF5, DCLRE1C, AIM2, ZSWIM1, VSIG1, ADAMTS18, AQP8, CACNA1F, NGDN, SLC36A2, ABHD12B, RNF103, BTN2A1, ATF7IP2, ALG8, ALDOB, CD1D, HSPA13, PIWIL3, TIAM2, C2, HACE1, SERPINA3, CDH3, SH3TC1, XRCC1, ZNF471, POMT1, CHDH, ZNF749, NXF3, THBS4, TRPC6, FCRL4, GHR, DAXX, CPA2, APOH, NCOR1, SURF1, KCNK18, CCDC68, ANKAR, SNAPC1, GJB6, CEP192, TTF2, TAS1R2, TRPV2, TRNT1, SLC28A2, IVD, ODAD2, DMGDH, GYG1, SIRPD, H2AC12, EPHB4, ANGEL2, GNB5, ALOX12, OR4A15, KLKB1, ETFDH, OR5D16, KNTC1, POSTN, EML4, ADAM12, CEACAM7, UTS2R, MYO1A, LRRC39, LRPPRC, IFIH1, RNF20, SLC22A13, INSIG1, CRACR2A, FBXO7, GCOM1, DHX58, ARHGEF1, NAT10, SRRD, ZNF546, CD38, PASK, TAF6, UIMC1, CEP162, STON1, LMO7, KCTD3, DNAJC28, LCE3E, POLM, GALNT5, PCDHGA10, PLA2G4D, CNTRL, EFHB, SBF2, IFNA10, SCGN, SH2D1A, VWA8, ASB15, ASTL, MASTL, PRB4, GCNT3, SERPINA12, CNGB3, FARP2, CMTR1, ODF2L, ALDH3B2, ZNF816, ZNF594, TMEM62, TINAG, TXLNB, LRRC37B, NIFK, UTRN, LBP, PRR11, CAMK1, ATG7, TMEM79, IFIT1, ADAT1, SMARCAL1, ITPRID1, KRT28, KYAT3, SLC10A1, CTTNBP2, WDR5B, GRK3, EPHA8, SGCB, CHCHD4, DIS3L, LARS2, COMMD8, ZNF77, MRPL44, TRHR, CTPS1, CETN3, ETFBKMT, IYD, WDR17, PGK2, SULT1C4, OR13H1, LIMA1, NPC1L1, TEX9, CCDC54, LAMB4, IFI44, GON4L, HTRA4, ALKBH3, LGALS8, OR51F1, ADA2, RAD1, PPHLN1, ZNF257, ASIC3, OR4A47, PPP1R36, POLR3F, CATSPER2, SAXO1, PCDHGB5, SLC26A4, OSBPL1A, OR4M2, VIP, KIR3DL1, CTSC, CIRSR, PARP12, GPR87, TARBP1, MED26, CEP85, ABCA4, TMEM43, KRT79, ITSN2, PCDHB8, DDX41, AKR1E2, TRMT61B, PCDHB1, TPPP2, ABRA, RPGRIP1L, PCDHAC1, MIPOL1, ZNF79, TEDDM1, DYSF, KIAA0408, NLRP14, SPO11, MED17, ASZ1, PCK2, PCCA, BLOC1S2, AURKC, PARP4, TACR3, OR11H6, LCT, SLF1, CYP2A13, NPHP3, STARD6, PAQR8, GPD2, KBTBD6, MELK, RMDN2, NSD1, TASOR, BNIP1, CLCN1, OR7E24, NRSN1, ACOT8, SLC9D1, ODF2, TRPM4, ACSM2A, TTLL6, ZNF227, AGBL2, DCAF13, KIF4B, TLR5, ZNF566, ZNF71, SIGLEC10, TSGA10, WDR35, SLC22A14, FAM111A, COG1, NPC1, OR5T1, NUP107, PRRC1, ASNSD1, OBP2B, DZIP1, OGDHL, OSMR, SPAG17, LARS1, AATF, CEMIP2, DOCK8, MRPL49, LTF, ACADL, MRPL46, TMPRSS11B, TMPRSS11D, SPATA7, OR5K4, UNC13B, HUWE1, SMC5, DOP1A, FANCE, KIF6, CIITA, CDCA2, MS4A12, C1QTNF1, SLC71A2, COQ5, BARD1, CELA1, SLC12A6, TTC4, SYTL3, FHIP1A, OR7G1, ZNF83, TP53I3, GCDH, PILRA, CHPT1, PLEKHH2, CYP27A1, SLC12A3, ZXDA, WWP2, ADAM30, PROCA1, ITGA10, EPX, ZNF616, CHRNG, HSPA4L, TBXAS1, CHMP2B, TRMU, GREB1, MMP2, FSIP1, VIL1, CENATAC, PIPOX, CYP4A22, ERO1B, UGGT2, ADAM29, ME1, FZD6, TADA1, SI, ATP10D, TAS2R46, CD109, TXNL4B, RPP25, ASTE1, SLC26A2, SPP2, ALK, HEXB, GSTK1, SLC30A8, OR2T2, ADGRL2, RALGPS2, NKAPL, BBOX1, FBN2, TIE1, FAM111B, GPR31, CYP7A1, F11, PCDH12, DOCK5, TRMT44, PDK4, PKD1L1, DCST2, F13A1, DNMT3A, ARHGAP10, BCAS1, KCNV2, DLGAP5, TYRP1, ASAH1, MID2, SPG7, GDAP2, SEMG2, NDE1, MDC1, TTC23, TPRG1, USP25, PTPRH, USH1C, MAN2A2, DPP4, CLDN23, PPP1R15A, PBX4, CENPF, MOK, FBLN1, QPCT, RAET1E, ACOT6, ADAMTS17, P2RX6, HIP1R, ZNF556, ZNF442, ZNF345, SPATA16, VN1R1, CDC20B, APEX1, GATB, LIPT1, OSBPL7, SENP2, NQO1, OR4K1, TMTC4, PYROXD2, CEMIP, MUCL1, PTH2R, NPL, ANXA10, OTOP3, MYH6, MYLK4, UNC5CL, KRT39, ZNF607, KLHDC7B, DHRS7, H4C2, MAP2K3, CAPNS1, MYH13, ECHDC2, NFXL1, AADACL2, LGALS12, OOSP2, PCDHGC5, CYP2D6, CPO, TMEM116, FANCC, OR2T27, UGGT1, MYLK2, OR8U3, UBR2, ZNF33A, PXK, CIDEB, ZFP42, PATE1, AGL, RASEF, GDPD4, RGS9BP, KIF16B, PCDHGA9, CHEK2, ASB1, LXN, GRK7, DRC12, ERCC1, CNPY4, NGLY1, EXOSC3, FAM187B, SMYD4, TMC1, B3GNT4, PRSS12, TMPRSS3, VPS13A, DSC3, TMPRSS4, SPTLC1, TTLL4, MTRF1, GBP6, OTOA, ZNF624, TTC23L, FCER2, CMTR2, BCS1L, OR14A16, CEACAM19, ZNF175, ZCRB1, CAPN10, SPIRE2, ATP6V0A2, SNAPC3, SGIP1, CD244, ZW10, IRAG2, ZNF577, SMC4, BTN3A2, ADGRE2, PADI4, NMI, LIFR, BPIFA3, MYO1F, PTPRJ, NPHP1, ATP6V0D2, ABCC3, PSIP1, PRUNE2, ZNF560, DTX3L, ABCG2, MYH11, VPS33B, TNS4, TDP2, PLA2G7, LAMB3, LGALS13, GORAB, KANK1, HSD17B4, SPZ1, APOB, ERAP2, SEC23IP, DEPTOR, ATP8B4, SLC44A4, GBP7, RMDN3, CNKSR1, KIF3B, ZNF860, L1TD1, PLA1A, VPS41, IL17RA, DQX1, UGT2A3, PKHD1, ANKDD1A, CST5, GRAMD2B, TCHHL1, AKAP7, ANO5, OR2B2, KIF20A, SNX31, HARS2, CLSPN, UGT1A6, OR10J5, GLT8D1, PAFAH2, HBD, CSTL1, FGA, ATP8B1, OR9A2, TRIM68, TULP3, SEMA3D, USH2A, MED24, TAS2R7, POLR2C, GALNTL5, AMT, ITGB2, FLRT3, TPTE2, PDE7A, ADAMTS20, ZP2, ESD, IL17RB, MOCOS, LLGL2, TRIM55, ZNF468, ANLN, SNX14, MRPS15, OTOGL, CLDN17, SULT1A1, PHGDH, PMFBP1, OR4D9, CTSO, ZNF233, IP6K3, NCF1, SHBG, PLA2G4F, TTC21B, OR2G6, ABL2, CILP, DDX49, MMP8, ZNF587, LVRN, CFAP184, BCHE, HTR3E, TDRD10, NWD1, GHRHR, RNF133, RBM19, MSRB3, CA14, KLHDC9, URB2, NIT1, TSPEAR, SCCPDH, FNDC3B, FLACC1, DHX16, CYP2J2, TERF2IP, PIP5K1A, OCLN, CATSPERB, EPPK1, POLR3A, ZFYVE26, IFI30, ZNF28, EPS8L1, CRELD1, PKP4, MYH1, HEPACAM2, OR10A6, ENPP3, DEFB129, CHRNE, UBE2U, STXBP3, MMP21, ORC1, PAX3, PDZRN4, ZNF93, POLR2A, FAN1, IL22RA2, OR5C1, BRCA2, PAPLN, GUCA2A, FGD2, GJB7, SRI, ZNF599, EPB41L5, ALKBH1, FHIP1B, IDH3A, MSH5, OR4C3, NEMF, ZNF620, MADD, LCA5L, CR2, PIK3C2G, ITGA1, PCDH15, DNAAF5, EDDM3B, SLC17A3, ARRB2, RSAD1, CC2D1B, DHX38, PBXIP1, DNAH8, LEPR, MMP27, SETDB1, CUEDC1, NIPSNAP2, SLC5A10, OR5H1, STON2, RETSAT, FAM3B, IL20, SLC38A6, ZIM3, DYRK3, PTPN22, RIGI, DOCK7, DAPK3, NME7, OR1S2, XRCC4, LNX1, OR2A12, ATP13A4, SERPINB12, TAS2R30, HACL1, TBC1D8B, ZNF37A, TTLL5, PREX2, ZNF432, APOLD1, CHI3L1, SPDL1, GSTA2, RTL4, STK36, PMM2, BCAR3, GPR151, OR2T6, RFPL4B, AVIL, DDX27, GGCX, VIT, GDAP1, KRR1, REM1, OR1F1, GABRA6, MLANA, UCMA, SLC47A2, ZBP1, OR10A3, EMP1, MMP20, SLCO6A1, SLC47A1, TRHDE, SLC25A20, RXFP4, BCKDHB, MYPN, FARS2, ATP6V0A4, MUC17, MIGA1, EIF3K, DENND4C, PPM1D, SMC6, DENND10, GRB7, STMN4, OSBPL10, ZNF343, SLC25A52, ADGRG3, LMBRD1, POLE, PLEKHB2, TUBA3C, SLC5A1, OAS2, PRSS36, UGT1A4, SIGLEC9, ABCC6, UPB1, ELOVL7, TCP11, MEPE, ARAF, PTGR1, NXPE1, NIBAN1, RSKR, CPAP, MX1, PPARGC1A, FASTKD1, STBD1, OR2T11, SLC25A26, CEP55, ZNF875, EGFL6, CARD6, WDR31, CALHM6, SLCO5A1, MTARC1, OGG1, DUOX1, CYP3A5, HASPIN, CACNA1D, ZNF813, LILRA5, SERAC1, FAM13A, OR13F1, SLC39A2, NBPF3, NSUN2, ZNF224, GYS2, ANKRD35, GBP4, BLM, EPHA1, DCAF11, AFAP1L1, MAPK1IP1L, GLT1D1, ZDHHC4, TMEM87B, GLB1, CTH, SLC14A2, LONP2, TKTL2, PSMD9, MT1X, ZNF140, COL15A1, PSTK, SLC3A1, AOC3, KLRK1, ZNF212, TEX2, GYPB, MASP1, RGS7, ELAPOR1, ZNF554, STEAP2, TPO, RANBP17, GPR155, OR8J1, STAG3, RBBP5, GRIK4, GPR156, SLAIN1, SAMD9L, CD1B, TM4SF20, CLTRN, OR2D2, PI4KA, DSTYK, KIF21A, ZNF333, ZNF675, TEX15, SLC25A38, UNC79, MCTP2, TSSK1B, DENND1B, HSD17B13, GBF1, OR1D5, RHOBTB2, ERBB3, SLC35B3, THUMPD3, NCF4, RAD51C, RFPL1, TGDS, FRMD4A, PAX4, HSD17B2, LRTM1, CPNE2, GPR84, CDC7, LPIN3, PLBD1, MYL7, SCARB1, WWC1, TGM4, ZNF208, PALLD, HEATR6, BCO1, ADGRF4, CYP24A1, WFDC1, ZNF280A, ASCL3, IFI35, IGSF5, FRMD1, DHTKD1, NSUN6, DIS3, FOCAD, POFUT3, AHSG, UGT1A10, PEX26, PSORS1C1, NCAPD2, CFAP70, CEP250, PAPPA, ZNF514, CAVIN2, ZNF425, TMEM106C, CRB1, ANO6, POLR3B, CER1, SFXN1, SEC14L4, DPYD, ARHGAP15, MRRF, PER3, GPHRA, ZNF780B, AIPL1, RNF167, NUBP1, TAS2R10, LETM2, ZMPSTE24, HGFAC, TBL3, KLK1, GSTA1, ICE2, FIG4, FAM124B, MAP3K6, CEP126, TUBA3E, CORIN, CCDC148, SLC27A3, NLRP2, ZSCAN21, H2AC4, FAHD1, ZNF235, OR10G7, SLC6A20, G3BP1, KATNIP, BORCS5, MYCBPAP, BCCIP, MED16, SACS, MOCS1, PPID, GNA14, PPP1R3A, NPFFR2, CEP112, ALPK1, ALCAM, CD300A, MINDY1, ZNF584, BTD, TTN, VEPH1, GALNT6, CPNE1, ELP1, POLQ, CCDC62, NUF2, SLC7A2, NIT2, RNPEP, NRAP, KIF20B, ATP12A, TRPV5, CCDC42, PLA2G2F, MASP2, DST, UBASH3A, MUC13, ADAM7, MPZL2, KIAA1614, REN, TRIM54, MTHFD1L, SAMD9, TRIM15, ERAP1, ZMYND12, TRIP4, P2RX7, TG, CYP2B6, EME1, MMAA, ACSM2B, RECK, PKDREJ, NDUFA10, PCDHGB3, BCLAF1, IGF2R, ASB2, NPHS1, CPXM2, SLCO4C1, EPSTI1, FAM186B, INTS7, GJB4, ITGAE, MYH2, MGAT5B, FGL1, TXNDC8, SLC60A2, SCAF4, TLR2, CDC25C, CHD1L, OR2L2, RABL2A, KIF18A, TTC3, MFSD6L, SERINC4, RERGL, FBXO43, TXLNG, SEMA4F, HEATR4, ESYT1, LDB3, LRGUK, PPA1, PRKRIP1, OR1N2, LRRC61, MUC15, FARSB, CUBN, CREB3, KRT24, NCKAP1L, OR52E8, SATL1, COG5, ITPRIPL1, PRKD1, ADAM2, TNFRSF13B, CRISP1, ZFP30, KRT6C, VARS2, SERGEF, GP2, LINS1, PLXND1, SAMD3, DEFB115, P3H1, SLC5A4, CLCNKA, DCLRE1A, CMKLR2, SOWAHA, CCDC77, TECTA, TRIT1, SLC14A1, SLC22A9, NAGK, CXCL8, RIPPLY3, HJV, SPATA21, IL32, MRPL11, OR2T4, DDX52, NACA2, ZACN, KCNAB1, SUSD1, AP1G2, UGT1A8, TNFRSF10B, CEP350, FAM151A, DAB2, NXT2, PADI1, TLR1, E2F7, SLFN11, CLCC1, TEX14, FCGBP, DCTN6, CYP3A7, TBC1D5, SYTL2, METTL14, USP45, NUDCD1, PHKA2, OR13C5, SLC22A5, PARP10, NAA35, POLI, DDX55, MFAP5, SDAD1, MAGEC3, ALOX15B, RIPOR3, SUSD2, ZNF669, FPGT, NOM1, STX6, ZNF347, PCDHB4, LY9, ATG16L2, INHBC, STK38L, HEXA, ANGPT2, CCR8, GKN2, LRIG2, POLK, DCDC1, VPS13D, GZMA, C2CD2, GPLD1, PFKFB4, SLC9A2, CASP6, ASCC1, MMUT, MST1R, ZNF350, BTBD16, UNC80, CCDC146, AASDH, PHYKPL, ACOXL, ADAM18, SPICE1, ANGPTL3, CALCR, ATP13A5, HS1BP3, CNGA3, AFG2A, MYSM1, SLC2A9, EHHADH, TRMT5, ASS1, ZNF318, NXF1, EXOSC10, RAD51D, POLR3C, STT3A, RNASEL, SFXN2, ITGA2, IQGAP3, ELMOD3, BLMH, LRRC30, PCID2, AGXT2, GART, PADI2, NECAB2, TEP1, TMC2, MYH7, AIMP1, OR6C6, OASL, POLR1F, TOGARAM1, CHD3, SLC67A2, STAC3, ZNF419, TRIM42, CNMD, ADAM23, CAPN9, MS4A14, STK33, SLC5A9, ACSM5, FBXL12, AMDHD1, ROS1, MEFV, C8B, SEMA3F, LRPAP1, TC2N, OR13C8, OTOF, BRIP1, AP5M1, MCPH1, PLXNB1, TADA2A, SACK1D, CEP70, LMAN1, RCC1, TMPRSS6, PCCB, CD300C, FCRL1, CPVL, SYN3, ECD, UGT1A5, SYNPO2L, ADH1A, ALPK2, TK2, DONSON, C2CD3, DPY19L4, OR4Q3, LAD1, MLH1, TREML2, TCERG1L, ACAD10, HERC2, TAS2R50, DMXL2, FNDC7, MYH4, EPHA10, FLG2, ANPEP, PPP1R13L, PLIN3, AGER, EVC, SERPINB13, TOM1, CCNQ, EIF2B2, WDR49, HINT1, OPRK1, SERPINA1, CES3, SLC28A3, OR5B17, KIF24, ACADSB, OR8D4, FCER1A, MSH4, SOWAHB, PTGR2, KLRC3, UGT1A7, ACADVL, UBAC1, UPK2, FANK1, SPATA4, FKBP14, CYP2C19, PTPRM, MRGPRX1, ELOVL2, DUOX2, MYO9A, PLB1
